Paper: PMC7498599 (part 13 of 24)
Source: Rummagene, which extracts columns of genes from supplementary tables. Genes are given as human symbols even where the study used another organism, and not in the table's order.

Column: 41467_2020_18508_MOESM11_ESM.xlsx-8cell_DUX-Unnamed_1
Caption: they translocate into the nucleus at the early 1-cell stage in mice39 and the 4-to-**8**  Supplementary Data 8
Genes (1619): AAMP, AAR2, AARS1, AARSD1, AASS, ABAT, ABHD5, ABHD8, ABL2, ABTB2, ACACB, ACAD10, ACAT2, ACBD4, ACO2, ACOT12, ACOT2, ACOT4, ACOXL, ACSL6, ACSM3, ACTA1, ACTL6A, ADAMTS20, ADARB2, ADGRG7, ADK, ADPRM, ADRM1, AFF2, AGAP2, AGFG1, AGFG2, AGO2, AGO4, AGPAT1, AGPAT5, AIMP2, AIP, AK2, AKR1B1, AKTIP, ALDH16A1, ALDH18A1, ALDH1A1, ALDH4A1, ALDOB, ALG8, ALKBH1, ALKBH2, ALKBH6, ALPK2, AMBRA1, AMD1, AMIGO2, ANGEL1, ANKMY2, ANKRD26, ANKRD27, ANKRD37, ANKRD39, ANKRD44, ANKRD66, ANO3, ANP32A, AOPEP, AP3M1, AP3M2, AP4B1, AP5B1, APEX2, APH1A, APLP1, APLP2, ARF4, ARHGAP21, ARHGAP26, ARHGAP35, ARHGAP42, ARHGEF37, ARID3B, ARID3C, ARID4A, ARL13B, ARL4D, ARL6, ARL6IP1, ARL6IP6, ARMC1, ARRB1, ARRDC1, ARRDC4, ARSB, ARX, ASB15, ATF4, ATF7IP, ATF7IP2, ATG16L1, ATG2A, ATG4A, ATG4C, ATOH1, ATOSA, ATOSB, ATP10A, ATP23, ATP2B1, ATP5PF, ATP6V1A, ATP6V1E2, ATPAF2, AURKB, AXDND1, B3GALNT2, B4GALT6, BAD, BAHD1, BAIAP2L1, BAK1, BAZ2B, BBS2, BBX, BCAT2, BCHE, BCKDHB, BCL2L1, BCL7B, BEST1, BHLHE22, BHLHE23, BICC1, BLCAP, BLMH, BLOC1S6, BLTP3B, BMP4, BMPR1B, BOD1L1, BOLA3, BOLL, BORA, BORCS5, BPNT1, BRAP, BRCA1, BRD8, BTBD3, BZW2, C17orf58, C1QL1, CABIN1, CABS1, CACNB2, CALCB, CALU, CAMK2A, CAMKK1, CANX, CAPN1, CAPRIN1, CARD14, CARMIL1, CASKIN2, CASP6, CAT, CATSPERD, CATSPERT, CBARP, CBFB, CBX5, CBX8, CBY2, CC2D1B, CCDC112, CCDC116, CCDC12, CCDC126, CCDC14, CCDC182, CCDC186, CCDC191, CCDC27, CCDC39, CCDC66, CCDC77, CCDC92, CCHCR1, CCL17, CCL28, CCNA1, CCNB2, CCND2, CCNF, CCT4, CCT6A, CCT7, CD200R1L, CD55, CD63, CDA, CDC23, CDC25A, CDC42EP2, CDC42EP4, CDC45, CDC6, CDC73, CDCA2, CDCA3, CDH18, CDH3, CDH6, CDH8, CDK17, CDK19, CDK2AP2, CDK5, CDK5RAP1, CDKL5, CDNF, CDO1, CDR2, CDS1, CDV3, CELSR3, CENATAC, CENPE, CENPF, CENPI, CENPL, CENPM, CEP192, CEP20, CEP57, CEP83, CEP89, CERS6, CFAP52, CGGBP1, CHAC1, CHD1, CHD6, CHEK2, CHKB, CHRNB3, CHTF18, CHTOP, CIB1, CIC, CINP, CKAP2L, CKM, CKS2, CLTA, CLXN, CMPK1, CNBP, CNDP1, CNN3, CNOT1, CNOT3, CNOT4, CNOT6L, CNPY4, CNRIP1, CNTLN, COG8, COIL, COL1A2, COMMD10, COMMD4, COPS4, COPZ1, COQ10B, CORO2B, COX14, CPNE3, CPSF7, CPTP, CPVL, CR2, CREB3L2, CREBRF, CRLF3, CROT, CRYBG3, CRYGC, CRYGN, CRYZ, CRYZL1, CSE1L, CSTF2T, CTDNEP1, CTDSPL, CTDSPL2, CTNNBL1, CTPS1, CUL3, CUTA, CXADR, CXCL5, CYB5A, CYLD, CYP46A1, CYP4X1, CYSTM1, CYTH3, DAAM2, DAPK3, DARS2, DBI, DBN1, DBX1, DCAF11, DCAF15, DCAKD, DCDC2, DCLRE1B, DCTN4, DCUN1D2, DCUN1D4, DDB2, DDIT3, DDR2, DDT, DDX19B, DDX23, DDX4, DDX46, DDX50, DDX56, DEDD2, DEK, DEPDC1, DEPDC1B, DERL1, DERL2, DGAT1, DGCR2, DGKI, DHTKD1, DHX29, DHX38, DHX9, DIDO1, DIS3L, DLC1, DLGAP5, DLX1, DLX3, DMXL1, DNAJA4, DNAJB11, DNAJB14, DNAJB5, DNAJC10, DNAJC17, DNAJC28, DNAL4, DND1, DNTTIP1, DOK6, DOLPP1, DPH6, DPPA2, DPPA3, DPPA4, DPY19L1, DRC10, DRC3, DSE, DSTN, DTL, DUSP19, DUSP23, DUSP28, DXO, DYNC1I1, E2F3, E2F6, E2F7, E2F8, EAF2, EBF3, ECSIT, EDC3, EFCAB12, EHBP1, EHMT1, EIF3H, EIF4A3, EIF4G2, ELAC2, ELAVL2, ELL2, ELMO1, ELOA, ELOVL3, ELOVL4, EMC6, EMC9, EMCN, EMP2, EMX2, EN2, ENOSF1, EOGT, EOMES, EPB41L5, EPC1, EPC2, EPHB2, EPHX1, ERC2, ERG28, ERH, ERICH1, ERICH4, ESPL1, ESRP1, ESRRG, ESYT1, ETAA1, ETFDH, ETV3L, ETV4, EVI5, EXOC1L, EXOC3L2, EXOSC9, EZH1, F11R, FAABTP, FAHD1, FAHD2A, FAIM, FAM110A, FAM117A, FAM124B, FAM131B, FAM135A, FAM135B, FAM221A, FAM222B, FAM32A, FAM76B, FAM78B, FANCM, FARP2, FBXL20, FBXO24, FBXO25, FBXO38, FBXO9, FBXW9, FCHSD1, FDPS, FEZ2, FGD4, FGD6, FGF19, FGFR2, FH, FHOD1, FKBP15, FKBP1B, FKBP3, FLVCR1, FN3KRP, FNTB, FOLR1, FOSB, FOXC2, FOXG1, FOXM1, FOXO1, FRG1, FRMD4A, FTL, FUZ, FYB2, FZD7, G3BP2, G6PC2, GABRG1, GADD45G, GADL1, GAN, GANAB, GART, GAS2, GAS2L3, GATA6, GBF1, GBP6, GCA, GCDH, GCM1, GCNT1, GCNT2, GDE1, GEMIN2, GEMIN7, GET4, GGA1, GGNBP2, GID4, GID8, GJB2, GLCCI1, GLMN, GLMP, GLO1, GLRA1, GLRX5, GLS, GLS2, GLUL, GLYATL3, GMFB, GMPPB, GNA14, GNAI2, GNL1, GNPAT, GNPDA1, GORAB, GOT1, GPBP1, GPC3, GPHB5, GPR137, GPR176, GPRC5A, GRWD1, GSK3B, GTF2F1, GTF2F2, GTF2I, GTSE1, GXYLT1, GYS1, H2AC11, H2AC6, H2AZ2, H2BC18, H2BC21, H2BC3, H3-3B, H3-4, HABP4, HAGH, HAP1, HAUS3, HAUS6, HAUS7, HBS1L, HCK, HDAC1, HDAC10, HEATR4, HECTD2, HELB, HELT, HENMT1, HES1, HEXIM2, HEY1, HHAT, HHIP, HIF1A, HIF3A, HIPK2, HJURP, HK2, HLTF, HMCN1, HMCN2, HMG20A, HMG20B, HMGB3, HMGCR, HMGN1, HMGXB4, HMX3, HNRNPA1, HNRNPAB, HNRNPC, HNRNPK, HNRNPL, HNRNPUL1, HNRNPUL2, HOMEZ, HOOK1, HOXB9, HOXC13, HOXC9, HROB, HSCB, HSD17B12, HSD17B14, HSF4, HSP90B1, HSPA14, HSPA4, HSPA5, HTATIP2, HTR1D, HYAL2, HYKK, IARS1, IARS2, IBTK, ICAM5, ID4, IDH3G, IER2, IER3IP1, IFFO1, IFIT2, IFNL3, IFT122, IFT20, IFT25, IFT27, IFT52, IFT74, IGFBPL1, IGSF9B, IL12RB2, IL13RA2, IL2RG, IL6, IL6ST, ILF3, IMMT, IMP4, IMPDH1, IMPG2, ING1, ING5, INPP5K, INSM1, INSM2, INTS11, INTS7, IP6K1, IPO11, IPO4, IPO7, IQCB1, IRAK1BP1, IRAK2, IRX1, ISCA2, IST1, ITGA2B, ITGAE, ITPRID2, ITSN1, IVD, IVNS1ABP, IZUMO1, IZUMO2, JADE1, JPT2, JUP, KANSL2, KANSL3, KAT6B, KAT7, KATNB1, KATNIP, KCNC3, KCNJ11, KCNMB3, KCNRG, KCTD7, KCTD9, KDM5B, KDM6B, KGD4, KHDRBS1, KHSRP, KIAA0319, KIAA1143, KIF18B, KIF20A, KIF23, KIF24, KIF2C, KIF3A, KIR3DL2, KLF13, KLF3, KLF6, KLF9, KLHDC4, KLK13, KMT2E, KMT5A, KNSTRN, KPNA4, KPNA5, KPNB1, KRCC1, KXD1, KYNU, LAMP2, LAPTM4A, LAPTM5, LARP1B, LATS1, LBR, LCLAT1, LEF1, LENG1, LGALS1, LGALS4, LGALS8, LHX1, LIMCH1, LIPA, LLGL1, LLPH, LMAN1, LMLN, LNPK, LONP1, LPAR1, LPGAT1, LPO, LRAT, LRBA, LRCH1, LRCH2, LRCH3, LRCH4, LRIG2, LRP8, LRRC20, LRRC24, LRRC40, LRRC42, LSM14A, LSM2, LSM5, LSM6, LSM7, LTBP4, LUC7L3, LYRM2, LYRM7, LYRM9, LZTS1, MACO1, MAD2L1, MAEA, MAEL, MAGOHB, MAN2A1, MAP3K3, MAP9, MAPK9, MAPKBP1, MARCKS, MARK3, MARK4, MARVELD3, MAST2, MASTL, MAT2A, MAT2B, MAU2, MBD2, MBD4, MBIP, MBOAT2, MCCC1, MCCC2, MCM9, MCTS1, MED13L, MED17, MED24, MED25, MED29, MED7, MEF2C, MEGF9, MEIOC, MEIS1, MELK, MET, METTL27, MEX3C, MFAP1, MFAP5, MFSD11, MFSD12, MICU1, MIDN, MIGA2, MIIP, MIPOL1, MIS12, MKRN3, MKS1, MLEC, MLIP, MLLT1, MLLT3, MLXIP, MMD, MMUT, MN1, MNS1, MOB1A, MOB1B, MOB4, MOCS1, MON2, MORC2, MOSPD3, MPHOSPH8, MPND, MPP7, MRAP2, MRGBP, MRPL1, MRPL16, MRPL18, MRPL32, MRPL34, MRPL51, MRPS12, MRPS18B, MRPS22, MRPS30, MRPS9, MRS2, MRTFB, MSH2, MSH5, MSL2, MSL3, MT3, MTHFD1, MTMR12, MTO1, MTOR, MTREX, MTSS1, MVD, MX1, MXI1, MYCL, MYF5, MYO1D, MYO1E, MZT1, N4BP2L2, NAA50, NABP2, NACA, NANOG, NANOS1, NAPA, NAPEPLD, NBDY, NBR1, NCAPD2, NCAPD3, NCAPH, NCDN, NCKAP1, NDFIP1, NDFIP2, NDST2, NDUFA1, NDUFA6, NDUFB4, NDUFS5, NDUFV2, NEDD4, NEGR1, NELFCD, NELL2, NFAT5, NFATC2IP, NFE2L2, NFYA, NGDN, NGRN, NHERF1, NID2, NIFK, NIP7, NIT2, NKX2-1, NKX3-1, NLK, NLN, NLRP9, NME6, NNT, NOL4, NOLC1, NOM1, NOP56, NOSIP, NOVA1, NPC2, NPFFR2, NPL, NQO1, NR2C2AP, NRDC, NUBP2, NUCB1, NUDC, NUDT16, NUMB, NUP205, NUP43, NUP88, NUS1, NUTF2, NVL, NXT1, NXT2, OARD1, OAS2, OAZ1, OCIAD2, OGFOD2, OGT, OLR1, OPHN1, OPTN, OR6A2, ORC3, ORMDL2, OSBP, OSBPL6, OSCP1, OSGEPL1, OTUD5, OTUD6B, OTX2, OXR1, P2RX5, P4HB, PAF1, PAICS, PAK2, PAK3, PAPOLA, PAPOLG, PARP2, PARVA, PAWR, PAX3, PAX4, PC, PCDH18, PCDH19, PCED1B, PCIF1, PCMT1, PCNT, PCSK5, PCSK7, PDCD5, PDE1B, PDE3B, PDE4A, PDE4DIP, PDE6C, PDE6D, PDIA4, PDZD2, PDZD8, PEAK1, PEBP1, PEDS1, PENK, PER1, PET100, PEX1, PEX12, PEX2, PFAS, PFDN6, PFKM, PGK1, PGM3, PHF5A, PHF6, PHKG2, PIF1, PIGA, PIGK, PIH1D1, PIK3CA, PIM1, PIM3, PIMREG, PIP4K2A, PIP4K2C, PIR, PITPNM1, PITX2, PKDCC, PKHD1, PLAU, PLCD3, PLEKHG7, PLEKHH3, PLEKHO2, PLK1, PLPP3, PMS1, PMS2, PMVK, PNKD, PNKP, PNN, PNPT1, PNRC2, POC1B, POC5, POLA1, POLB, POLR3A, POP5, POU2F1, POU3F3, PPARGC1B, PPAT, PPDPF, PPFIBP1, PPIG, PPIL1, PPIP5K1, PPM1J, PPP1R10, PPP1R36, PPP1R3B, PPP1R7, PPP2CA, PPP2R1A, PPP3CC, PPP4C, PPP4R3A, PPP6R3, PRADC1, PRAME, PRCP, PRDM13, PRDM14, PRDM2, PRDM9, PREB, PRELID2, PRELP, PRICKLE1, PRKAA1, PRKAB1, PRKACA, PRKAR1A, PRKN, PRMT5, PRP4K, PRPF19, PRPF31, PRPF38A, PRPF40A, PRPSAP2, PRR11, PRR15, PRR3, PRSS12, PRTG, PSAT1, PSEN1, PSMA2, PSMB1, PSME3IP1, PSRC1, PTOV1, PTPN1, PTPRR, PUM2, PUM3, PURB, PXMP4, PYCR2, QSER1, QTMAN, QTRT2, RAB11B, RAB2B, RAB39A, RAB40C, RAB9A, RAC1, RAD51B, RADIL, RALGAPA1, RAP2A, RAP2B, RARB, RARS2, RBBP8, RBM15, RBM23, RBM39, RBM4, RBM48, RBM4B, RBM7, RBPMS, RCBTB2, RCN2, RDH11, RECQL5, REEP1, RELN, RESF1, REXO1, RFWD3, RFX7, RGS17, RGS4, RGS7BP, RGS9BP, RHEB, RHNO1, RHOA, RHOF, RHOV, RIC1, RIC3, RIMS1, RIMS2, RIN3, RIOK2, RIOX2, RMDN3, RNF113A, RNF126, RNF139, RNF181, RNF214, RNF25, RNF41, RNF5, RNF6, RNFT2, RORB, RP2, RPA3, RPAIN, RPAP2, RPL23, RPL36A, RPLP0, RPRD2, RPRM, RPS11, RPS19BP1, RPS24, RPS29, RPS6KA2, RPS6KA3, RPS6KA5, RPS6KL1, RPSA, RPUSD1, RPUSD2, RPUSD3, RRAGB, RRAS2, RRM1, RRN3, RRP12, RRS1, RSBN1L, RSL1D1, RSPH4A, RSPRY1, RSU1, RTL6, RTN2, RTN4, RUBCN, RUFY2, RUVBL2, RWDD2A, S100A8, S100PBP, SAC3D1, SAP30BP, SAP30L, SAPCD2, SARAF, SARNP, SARS2, SASH1, SCFD1, SCFD2, SCHIP1, SCML1, SCUBE3, SCYL3, SDHAF2, SDHAF3, SEC22C, SEC23B, SELENOI, SELENOS, SEM1, SENP1, SEPHS1, SEPTIN7, SERINC5, SERPINB5, SERTAD1, SETD1B, SETD3, SETX, SF1, SFMBT1, SFR1, SGIP1, SGO2, SGTB, SH2D5, SH3BGR, SH3D19, SHC3, SHC4, SHD, SHOC2, SHOX, SHOX2, SIAE, SIM1, SIX1, SIX5, SIX6, SKA1, SKA2, SKAP1, SKOR2, SLAIN1, SLC12A1, SLC16A10, SLC16A4, SLC17A1, SLC1A2, SLC1A4, SLC25A17, SLC25A26, SLC25A28, SLC25A35, SLC25A44, SLC26A4, SLC2A3, SLC30A3, SLC30A6, SLC33A1, SLC34A2, SLC35G2, SLC37A4, SLC38A1, SLC39A8, SLC39A9, SLC43A2, SLC46A2, SLC47A2, SLC4A2, SLC51A, SLC9A5, SLC9A9, SLC9B2, SLIRP, SLU7, SMAD2, SMAP2, SMARCA2, SMARCE1, SMC5, SMDT1, SMG7, SMIM19, SMNDC1, SMO, SNCA, SNRK, SNRNP35, SNRPF, SNTB2, SNU13, SNUPN, SNW1, SNX11, SNX2, SOCS1, SON, SORT1, SOX4, SOX6, SP3, SP5, SP9, SPA17, SPAG7, SPATA6L, SPATA7, SPC25, SPCS3, SPDYA, SPDYC, SPMAP2L, SPOUT1, SPPL2B, SPRY1, SPSB3, SPTY2D1, SPX, SREBF1, SRPK2, SRSF10, SRSF2, SSBP3, SSPN, SSR4, SSX5, ST3GAL5, STEAP1, STIM1, STIP1, STK35, STK36, STK4, STPG1, STPG2, STX10, STX3, STX5, STX8, STXBP3, STXBP5, STXBP5L, SUCLA2, SUCO, SUGP1, SULF2, SUN2, SUOX, SUPT3H, SUPT4H1, SUSD1, SUZ12, SYCP1, SYCP3, SYNGAP1, SYNJ2, SYNM, TAB2, TAF15, TAF1B, TAF6, TAF8, TAOK1, TARS2, TAT, TAX1BP3, TBC1D1, TBC1D15, TBC1D30, TBK1, TBX18, TCAF1, TCERG1, TCF19, TCF3, TCP1, TCTA, TDRD3, TDRD6, TDRD9, TDRKH, TECR, TEF, TENM3, TERB2, TERF2IP, TES, TESK1, TESK2, TFPT, THAP4, THRAP3, THUMPD1, THUMPD2, TIAL1, TIFA, TIGAR, TIGD2, TIMM22, TKT, TKTL1, TLE4, TLR3, TM4SF1, TM4SF18, TMA7, TMED9, TMEFF2, TMEM144, TMEM170B, TMEM201, TMEM214, TMEM218, TMEM232, TMEM45A, TMEM63B, TMEM67, TMEM70, TMUB2, TNFAIP1, TNFAIP6, TOE1, TOM1, TOM1L1, TOM1L2, TOMM40, TOMM7, TOP2A, TOX4, TPD52L2, TPD52L3, TPX2, TRADD, TRANK1, TRAPPC13, TREM1, TREM2, TRIM2, TRIM36, TRIM37, TRIR, TRMT1L, TRMT6, TRMT61B, TRNAU1AP, TROAP, TRPM3, TSEN54, TSLIG3C, TSN, TSPAN13, TSPAN14, TSPAN3, TSPAN31, TSPAN5, TSSK1B, TSTD3P, TTC17, TTC9B, TTC9C, TTF2, TTI2, TTLL5, TUBA1B, TUBA3E, TUBB4B, TULP2, TWIST2, TXLNA, TXNIP, TXNL4B, TYSND1, TYW3, UBALD2, UBAP2, UBB, UBE2B, UBE2C, UBE2E3, UBE2G2, UBE2U, UBE2V1, UBN2, UBP1, UBTD2, UBXN1, UFD1, UHRF1, UNC13B, UNCX, UNK, UPF2, UPK2, UQCC3, UQCR10, USF3, USP1, USP10, USP12, USP39, USP47, USP49, USP5, USP54, UVRAG, UXT, VAPA, VASH2, VAX1, VCP, VDAC3, VDR, VEZT, VMA22, VPS16, VPS25, VPS26B, VPS36, VPS39, VPS54, VSNL1, WASL, WDR12, WDR17, WDR19, WDR46, WDR72, WDR76, WDR87, WFDC3, WHAMM, WHR1, WLS, WNT2B, WNT3, XAB2, XRCC5, YARS1, YARS2, YDJC, YKT6, YME1L1, YPEL2, YPEL5, YTHDC1, YTHDC2, YWHAZ, ZBED5, ZBTB10, ZBTB11, ZBTB21, ZBTB5, ZBTB7A, ZC3H14, ZC3H18, ZCCHC14, ZCCHC2, ZDHHC14, ZDHHC16, ZFAND4, ZFP3, ZFYVE19, ZIC3, ZIC5, ZMAT5, ZMIZ2, ZNF106, ZNF12, ZNF213, ZNF217, ZNF227, ZNF263, ZNF280A, ZNF280B, ZNF296, ZNF300, ZNF335, ZNF37A, ZNF397, ZNF438, ZNF444, ZNF446, ZNF503, ZNF526, ZNF565, ZNF574, ZNF579, ZNF580, ZNF581, ZNF608, ZNF609, ZNF622, ZNF646, ZNF654, ZNF668, ZNF775, ZNF814, ZNF827, ZNHIT2, ZNHIT3, ZNHIT6, ZNRF2, ZSWIM1, ZUP1

Column: 41467_2020_18508_MOESM11_ESM.xlsx-8cell_DUX-Unnamed_2
Caption: they translocate into the nucleus at the early 1-cell stage in mice39 and the 4-to-**8**  Supplementary Data 8
Genes (1730): AAMP, AAR2, AARS1, AARSD1, AASS, ABAT, ABCB1, ABHD5, ABHD8, ABL2, ABTB2, ACACB, ACAD10, ACAT2, ACBD4, ACO2, ACOT1, ACOT12, ACOT2, ACOT4, ACOXL, ACSL6, ACSM3, ACTA1, ACTL6A, ADAMTS20, ADARB2, ADGRG7, ADK, ADPRM, ADRM1, AFF2, AGAP2, AGFG1, AGFG2, AGO2, AGO4, AGPAT1, AGPAT5, AIMP2, AIP, AK2, AKR1B1, AKTIP, ALDH16A1, ALDH18A1, ALDH1A1, ALDH4A1, ALDOB, ALG8, ALG9, ALKBH1, ALKBH2, ALKBH6, ALPK2, AMBRA1, AMD1, AMIGO2, ANGEL1, ANKMY2, ANKRD27, ANKRD37, ANKRD39, ANKRD44, ANKRD66, ANO3, ANP32A, ANP32D, AOPEP, AP3M1, AP3M2, AP4B1, AP5B1, APEX2, APH1A, APLP1, APLP2, ARHGAP11A, ARHGAP11B, ARHGAP21, ARHGAP26, ARHGAP35, ARHGAP42, ARHGEF37, ARID3B, ARID3C, ARID4A, ARL13B, ARL17A, ARL17B, ARL4D, ARL6, ARL6IP6, ARMC1, ARRB1, ARRDC1, ARRDC4, ARSB, ARX, ASB15, ATF4, ATF7IP, ATF7IP2, ATG16L1, ATG2A, ATG4A, ATG4C, ATOH1, ATOSA, ATOSB, ATP10A, ATP23, ATP2B1, ATP5PF, ATP6V1A, ATP6V1E2, ATPAF2, AURKB, AXDND1, B3GALNT2, B4GALT6, BACC1, BAD, BAHD1, BAIAP2L1, BAK1, BAZ2B, BBS2, BBX, BCAT2, BCHE, BCKDHB, BCL2L1, BCL7B, BEST1, BHLHE22, BHLHE23, BICC1, BLCAP, BLMH, BLOC1S6, BLTP3B, BMP4, BMPR1B, BOD1L1, BOLA3, BOLL, BORA, BORCS5, BPNT1, BRAP, BRCA1, BRD8, BTBD3, BTF3, BZW2, C11orf71, C12orf43, C14orf93, C17orf58, C1GALT1C1, C1QL1, C1orf54, C2orf76, C3orf80, C4orf46, C4orf51, C6orf163, C6orf62, C7orf25, C8orf82, C9orf50, CABIN1, CABS1, CACNB2, CALU, CAMK2A, CAMKK1, CANX, CAPN1, CAPRIN1, CARD14, CARMIL1, CASKIN2, CASP6, CAT, CATSPERD, CATSPERG, CATSPERT, CBARP, CBFB, CBX5, CBX8, CBY2, CC2D1B, CCDC112, CCDC116, CCDC12, CCDC126, CCDC14, CCDC182, CCDC186, CCDC191, CCDC27, CCDC39, CCDC66, CCDC77, CCDC92, CCHCR1, CCL17, CCL28, CCNA1, CCNB2, CCND2, CCNF, CCT4, CCT6A, CCT7, CD200R1, CD200R1L, CD55, CDA, CDC23, CDC25A, CDC42EP2, CDC42EP4, CDC45, CDC6, CDC73, CDCA2, CDCA3, CDH18, CDH3, CDH6, CDH8, CDH9, CDK17, CDK19, CDK2AP2, CDK5, CDK5RAP1, CDKL5, CDNF, CDO1, CDR2, CDS1, CDV3, CELSR3, CENATAC, CENPE, CENPF, CENPI, CENPL, CENPM, CEP192, CEP20, CEP57, CEP83, CEP89, CERS6, CFAP52, CGGBP1, CHAC1, CHD1, CHD6, CHEK2, CHKB, CHRNB3, CHTF18, CHTOP, CHURC1-FNTB, CIB1, CIC, CINP, CKAP2L, CKM, CKS2, CLTA, CLXN, CMA1, CMPK1, CNBP, CNDP1, CNN3, CNOT1, CNOT3, CNOT4, CNOT6L, CNPY4, CNRIP1, CNTLN, COG8, COIL, COL1A2, COMMD10, COMMD4, COPS4, COPZ1, COQ10B, CORO2B, COX14, COX8A, CPNE3, CPNE4, CPSF7, CPTP, CPVL, CREB3L2, CREBRF, CRLF3, CROT, CRYBG3, CRYGC, CRYGN, CRYZ, CRYZL1, CSE1L, CSNK1A1, CSTF2T, CTDNEP1, CTDSPL, CTDSPL2, CTNNBL1, CTPS1, CUL3, CUTA, CXADR, CXCL6, CYB5A, CYLD, CYP46A1, CYP4X1, CYSTM1, CYTH3, DAAM2, DAPK3, DARS2, DBI, DBN1, DBX1, DCAF11, DCAF15, DCAKD, DCDC2, DCLRE1B, DCTN4, DCUN1D2, DCUN1D4, DDB2, DDIT3, DDR2, DDT, DDTL, DDX18, DDX19A, DDX19B, DDX23, DDX4, DDX46, DDX50, DDX56, DEDD2, DEK, DEMA1, DEPDC1, DEPDC1B, DERL1, DERL2, DGAT1, DGCR2, DGKI, DHTKD1, DHX29, DHX38, DHX9, DIDO1, DIS3L, DLC1, DLGAP5, DLX1, DLX3, DMXL1, DNAAF9, DNAJA4, DNAJB11, DNAJB14, DNAJB5, DNAJC10, DNAJC17, DNAJC28, DNAL4, DND1, DNTTIP1, DOK6, DOLPP1, DPH6, DPPA2, DPPA3, DPPA4, DPY19L1, DRC10, DRC3, DSE, DSTN, DTL, DUSP19, DUSP23, DUSP28, DXO, DYNC1I1, E2F3, E2F6, E2F7, E2F8, EAF2, EBF3, ECSIT, EDC3, EFCAB12, EHBP1, EHMT1, EIF3H, EIF4A3, EIF4G2, ELAC2, ELAVL2, ELL2, ELMO1, ELOA, ELOVL3, ELOVL4, EMC6, EMC9, EMCN, EMP2, EMX2, EN2, ENOSF1, EOGT, EOMES, EPB41L5, EPC1, EPC2, EPHB2, EPHX1, ERC2, ERG28, ERICH1, ERICH4, ESPL1, ESRP1, ESRRG, ESYT1, ETAA1, ETFDH, ETV3L, ETV4, EVI5, EXOC1L, EXOC3L2, EXOSC9, EZH1, F11R, FAABTP, FAHD1, FAHD2A, FAIM, FAM110A, FAM117A, FAM124B, FAM131B, FAM135A, FAM135B, FAM221A, FAM222B, FAM32A, FAM76B, FAM78B, FANCM, FARP2, FBXL20, FBXO24, FBXO25, FBXO38, FBXO9, FBXW9, FCHSD1, FDPS, FEZ2, FGD4, FGD6, FGF19, FGFR2, FH, FHOD1, FKBP15, FKBP1B, FKBP3, FLVCR1, FN3KRP, FNTB, FOLR1, FOSB, FOXC2, FOXG1, FOXM1, FOXO1, FRMD4A, FSAF1, FTL, FUZ, FYB2, FZD7, G3BP2, G6PC2, GABRG1, GADD45G, GADL1, GAN, GANAB, GART, GAS2, GAS2L3, GATA6, GBF1, GBP6, GCA, GCDH, GCM1, GCNT1, GCNT2, GDE1, GEMIN2, GEMIN7, GET1-SH3BGR, GET4, GGA1, GGNBP2, GID4, GID8, GJB2, GLCCI1, GLMN, GLMP, GLO1, GLRA1, GLRX5, GLS2, GLUL, GLYATL3, GMFB, GMPPB, GNA14, GNAI2, GNL1, GNPAT, GNPDA1, GORAB, GOT1, GPBP1, GPC3, GPHB5, GPR137, GPR176, GPRC5A, GRWD1, GSK3B, GSTO1, GTF2F1, GTF2F2, GTF2I, GTSE1, GXYLT1, GYS1, H2AC16, H2AC6, H2AX, H2AZ2, H2BC15, H2BC18, H2BC3, H2BW1, H2BW2, H3-3B, H3-4, H3-5, H3C10, H3C6, H4C3, H4C9, HABP4, HAGH, HAP1, HAUS3, HAUS6, HAUS7, HAVCR1, HBS1L, HCK, HDAC1, HDAC10, HEATR4, HECTD2, HELB, HELT, HENMT1, HES1, HEXIM2, HEY1, HHAT, HHIP, HIF1A, HIF3A, HIPK2, HJURP, HK2, HLA-DOB, HLTF, HMCN1, HMCN2, HMG20A, HMG20B, HMGCR, HMGN1, HMGXB4, HMX3, HNRNPA1, HNRNPAB, HNRNPK, HNRNPL, HNRNPUL1, HNRNPUL2, HOOK1, HOXB9, HOXC13, HOXC9, HPRT1, HROB, HSCB, HSD17B12, HSD17B14, HSF4, HSP90B1, HSPA14, HSPA4, HSPA5, HSPE1-MOB4, HTATIP2, HYAL2, HYKK, IARS1, IARS2, IBTK, ICAM5, ID4, IDH3G, IER2, IER3IP1, IFFO1, IFIT2, IFNL2, IFNL3, IFT122, IFT20, IFT25, IFT27, IFT52, IFT74, IGFBPL1, IGSF9B, IL12RB2, IL13RA2, IL2RG, IL6, IL6ST, ILF3, IMMT, IMP4, IMPDH1, IMPG2, ING1, ING5, INPP5K, INSM2, INTS11, INTS7, IP6K1, IPO11, IPO4, IPO7, IQCB1, IQCJ-SCHIP1, IRAK1BP1, IRAK2, IRF2BP1, IRX1, ISCA2, IST1, ITGA2B, ITGAE, ITLN2, ITPRID2, ITSN1, IVD, IVNS1ABP, IZUMO1, JADE1, JPT2, JUP, KANSL2, KANSL3, KAT6B, KAT7, KATNB1, KATNIP, KCNC3, KCNJ11, KCNMB3, KCNRG, KCTD7, KCTD9, KDM5B, KDM6B, KGD4, KHDRBS1, KHSRP, KIAA0319, KIAA1143, KIF18B, KIF20A, KIF23, KIF24, KIF2C, KIF3A, KLF13, KLF3, KLF6, KLF9, KLHDC4, KLK13, KMT2E, KMT5A, KNSTRN, KPNA4, KPNA5, KPNB1, KRABD1, KRCC1, KRTAP13-1, KRTAP13-2, KRTAP13-4, KXD1, KYNU, LAMP2, LAPTM4A, LAPTM5, LARP1B, LATS1, LBR, LCLAT1, LEF1, LENG1, LEUTX, LGALS1, LGALS4, LGALS8, LHX1, LIMCH1, LIPA, LLGL1, LLPH, LMAN1, LMLN, LNPK, LOC730098, LONP1, LPAR1, LPGAT1, LPO, LRAT, LRBA, LRCH1, LRCH2, LRCH3, LRCH4, LRIG2, LRP8, LRRC20, LRRC24, LRRC37A, LRRC37A2, LRRC37A3, LRRC37B, LRRC40, LRRC42, LSM14A, LSM2, LSM5, LSM6, LSM7, LTBP4, LUC7L3, LYRM2, LYRM7, LYRM9, LZTS1, MACO1, MAD2L1, MAEA, MAEL, MAGOHB, MAN2A1, MAP3K3, MAP9, MAPK9, MAPKBP1, MARCKS, MARK3, MARK4, MARVELD3, MAST2, MASTL, MAT2A, MAT2B, MAU2, MBD2, MBD3L2, MBD3L2B, MBD3L3, MBD3L4, MBD3L5, MBD4, MBIP, MBOAT2, MCCC1, MCCC2, MCM9, MCTS1, MCTS2, MDM2, MED13L, MED17, MED24, MED25, MED29, MED7, MEF2C, MEGF9, MEIOC, MEIS1, MELK, MET, METTL27, MEX3C, MFAP1, MFAP5, MFSD11, MFSD12, MICU1, MIDN, MIGA2, MIIP, MIPOL1, MIS12, MKRN3, MKS1, MLEC, MLIP, MLLT1, MLLT3, MLXIP, MMD, MMUT, MN1, MNS1, MOB1A, MOB1B, MOB4, MOCS1, MON2, MORC2, MOSPD3, MPHOSPH8, MPND, MPP7, MRAP2, MRGBP, MRPL16, MRPL18, MRPL32, MRPL34, MRPL51, MRPS12, MRPS18B, MRPS22, MRPS30, MRPS9, MRS2, MRTFB, MSH2, MSH5, MSL2, MSL3, MT3, MTHFD1, MTMR12, MTO1, MTOR, MTREX, MTSS1, MVD, MX1, MXI1, MYCL, MYF5, MYO1D, MYO1E, MZT1, N4BP2L2, NAA50, NABP2, NACA, NACAD, NANOG, NANOGP8, NANOS1, NAPA, NAPEPLD, NBDY, NBR1, NCAPD2, NCAPD3, NCAPH, NCDN, NCKAP1, NDFIP1, NDFIP2, NDST2, NDUFA1, NDUFA6, NDUFB4, NDUFS5, NDUFV2, NEDD4, NEGR1, NELFCD, NELL2, NFAT5, NFATC2IP, NFE2L2, NFYA, NGDN, NGRN, NHERF1, NID2, NIFK, NIP7, NIT2, NKX2-1, NKX3-1, NLK, NLN, NLRP9, NME6, NNT, NOL4, NOLC1, NOM1, NOP56, NOSIP, NOVA1, NPC2, NPFFR2, NPL, NQO1, NR2C2AP, NRDC, NUBP2, NUCB1, NUDC, NUDT16, NUMB, NUP205, NUP43, NUP88, NUS1, NUTF2, NVL, NXT1, NXT2, OARD1, OAS2, OAZ1, OCIAD2, OGFOD2, OGT, OLR1, OPHN1, OPTN, OR10AD1, OR4F16, OR4F21, OR4F29, OR4F3, OR52B4, OR56A3, OR6A2, ORC3, ORMDL2, OSBP, OSBPL6, OSCP1, OSGEPL1, OTUD5, OTUD6B, OTX2, OXR1, P2RX5, P4HB, PAF1, PAICS, PAK2, PAK3, PAPOLA, PAPOLG, PARP2, PARVA, PAWR, PAX3, PAX4, PC, PCDH11X, PCDH11Y, PCDH18, PCDH19, PCDH9, PCED1B, PCIF1, PCMT1, PCNT, PCSK5, PCSK7, PDCD5, PDE1B, PDE3B, PDE4A, PDE4DIP, PDE6C, PDE6D, PDIA4, PDZD2, PDZD8, PEAK1, PEDS1, PENK, PER1, PET100, PEX1, PEX12, PEX2, PFAS, PFDN6, PFKM, PGK1, PGM3, PHF5A, PHF6, PHKG2, PIF1, PIGA, PIGK, PIH1D1, PIK3CA, PIM1, PIM3, PIMREG, PIP4K2A, PIP4K2C, PIR, PITPNM1, PITX2, PKDCC, PKHD1, PLAU, PLCD3, PLEKHG7, PLEKHH3, PLEKHO2, PLK1, PLPP3, PMS1, PMS2, PMVK, PNKP, PNN, PNPT1, PNRC2, POC1B, POC5, POLA1, POLB, POLR3A, POP5, POU2F1, POU3F3, PPARGC1B, PPAT, PPDPF, PPFIBP1, PPIG, PPIL1, PPIP5K1, PPM1J, PPP1R10, PPP1R36, PPP1R3B, PPP2CA, PPP2R1A, PPP3CC, PPP4C, PPP4R3A, PPP6R3, PRADC1, PRAME, PRCP, PRDM13, PRDM14, PRDM2, PRDM7, PREB, PRELID2, PRELP, PRICKLE1, PRKAA1, PRKAB1, PRKACA, PRKAR1A, PRKN, PRMT5, PRP4K, PRPF19, PRPF31, PRPF38A, PRPF40A, PRPSAP2, PRR11, PRR15, PRR3, PRSS12, PRTG, PSAT1, PSEN1, PSMA2, PSMB1, PSME3IP1, PSRC1, PTGES3L-AARSD1, PTOV1, PTPN1, PTPRR, PUM2, PUM3, PURB, PXMP4, PYCR2, QNG1, QSER1, QTMAN, QTRT2, RAB2B, RAB39A, RAB40C, RAB9A, RAC1, RAD51B, RADIL, RAET1G, RAET1L, RALGAPA1, RAP2A, RAP2B, RARB, RARS2, RBBP8, RBM15, RBM23, RBM39, RBM4, RBM48, RBM4B, RBM7, RBPMS, RCBTB2, RCN2, RDH11, RECQL5, REEP1, RELN, RESF1, REXO1, RFWD3, RFX7, RGS17, RGS4, RGS7BP, RGS9BP, RHEB, RHNO1, RHOA, RHOF, RHOV, RIC3, RIMS1, RIMS2, RIN3, RIOK2, RIOX2, RMDN3, RNASE9, RNF113A, RNF126, RNF139, RNF181, RNF214, RNF25, RNF41, RNF5, RNF6, RNFT2, RORB, RP2, RPA3, RPAIN, RPAP2, RPL23, RPL9, RPLP0, RPRD2, RPRM, RPS11, RPS19BP1, RPS20, RPS24, RPS29, RPS6KA2, RPS6KA3, RPS6KA5, RPS6KL1, RPUSD1, RPUSD2, RPUSD3, RRAGB, RRAS2, RRM1, RRN3, RRP12, RRS1, RSBN1L, RSL1D1, RSPH4A, RSPRY1, RSU1, RTL6, RTN2, RTN4, RUBCN, RUFY2, RUVBL2, RWDD2A, S100A8, S100PBP, SAC3D1, SAP30BP, SAP30L, SAPCD2, SARAF, SARS2, SASH1, SCFD1, SCFD2, SCHIP1, SCUBE3, SCYL3, SEC22C, SEC23B, SELENOI, SELENOS, SENP1, SEPHS1, SEPTIN7, SERINC5, SERPINB5, SERTAD1, SETD1B, SETD3, SETMAR, SETX, SF1, SFMBT1, SFR1, SGIP1, SGO2, SGTB, SH2D5, SH3BGR, SH3D19, SHC3, SHC4, SHD, SHOC2, SHOX, SHOX2, SIAE, SIGLEC14, SIGLEC5, SIM1, SIX1, SIX5, SIX6, SKA1, SKA2, SKAP1, SKOR2, SLAIN1, SLC12A1, SLC16A10, SLC16A4, SLC17A1, SLC1A2, SLC1A4, SLC25A17, SLC25A26, SLC25A28, SLC25A35, SLC25A44, SLC26A4, SLC30A3, SLC30A6, SLC33A1, SLC34A2, SLC35G2, SLC37A4, SLC38A1, SLC39A8, SLC39A9, SLC43A2, SLC46A2, SLC47A2, SLC4A2, SLC51A, SLC9A5, SLC9A9, SLC9B2, SLU7, SMAD2, SMAP2, SMARCA2, SMARCE1, SMC5, SMDT1, SMG7, SMIM19, SMNDC1, SMO, SNCA, SNRK, SNRNP35, SNRPF, SNTB2, SNU13, SNUPN, SNW1, SNX11, SNX2, SOCS1, SON, SORT1, SOX4, SOX6, SP3, SP5, SP9, SPA17, SPAG7, SPATA31F1, SPATA7, SPC25, SPCS3, SPDYA, SPDYC, SPDYE1, SPDYE13, SPDYE14, SPDYE15, SPDYE16, SPDYE17, SPDYE2, SPDYE21, SPDYE2B, SPDYE3, SPDYE4, SPDYE5, SPDYE6, SPDYE8, SPDYE9, SPMAP2L, SPMIP5, SPOUT1, SPPL2B, SPRING1, SPRY1, SPSB3, SPTY2D1, SPX, SREBF1, SRPK2, SRSF10, SRSF2, SSBP3, SSPN, SSR4, SSU72L1, SSU72L2, SSU72L3, SSU72L4, SSU72L5, SSU72L6, SSX1, SSX2, SSX2B, SSX3, SSX4, SSX4B, SSX5, SSX7, ST3GAL5, STEAP1, STEAP1B, STEEP1, STIM1, STIP1, STK35, STK36, STK4, STPG1, STPG2, STX10, STX3, STX5, STX8, STXBP3, STXBP5, STXBP5L, SUCLA2, SUCO, SUGP1, SULF2, SUN2, SUOX, SUPT3H, SUPT4H1, SUSD1, SUZ12, SYCP1, SYCP3, SYNGAP1, SYNJ2, SYNM, TAB2, TAF1, TAF1B, TAF1L, TAF6, TAF8, TAOK1, TARS2, TAT, TAX1BP3, TBC1D1, TBC1D15, TBC1D30, TBK1, TBP, TBX18, TCAF1, TCERG1, TCF19, TCF3, TCP1, TCTA, TDRD3, TDRD6, TDRD9, TDRKH, TECR, TEF, TENM3, TERB2, TERF2IP, TES, TESK1, TESK2, TFPT, THAP4, THRAP3, THUMPD1, THUMPD2, TIAL1, TIFA, TIGAR, TIGD2, TIMM22, TKT, TKTL1, TLE4, TLR3, TM4SF1, TM4SF18, TMA7, TMED9, TMEFF2, TMEM144, TMEM170B, TMEM201, TMEM214, TMEM218, TMEM232, TMEM45A, TMEM63B, TMEM67, TMEM70, TMT1A, TMUB2, TNFAIP1, TNFAIP6, TOE1, TOM1, TOM1L1, TOM1L2, TOMM40, TOMM7, TOP2A, TOX4, TPD52L2, TPX2, TRADD, TRANK1, TRAPPC13, TREM1, TREM2, TRIM2, TRIM36, TRIM37, TRIM43, TRIM43B, TRIR, TRMT1L, TRMT6, TRMT61B, TRNAU1AP, TROAP, TRPM3, TRPM6, TSEN54, TSLIG3C, TSN, TSPAN13, TSPAN14, TSPAN3, TSPAN31, TSPAN5, TSSK1B, TTC17, TTC9B, TTC9C, TTF2, TTI2, TUBA1B, TUBA3D, TUBB4B, TULP2, TWIST2, TXLNA, TXNIP, TXNL4B, TYSND1, TYW3, UBALD2, UBAP2, UBB, UBE2B, UBE2C, UBE2E3, UBE2G2, UBE2U, UBL4A, UBN2, UBP1, UBTD2, UBTFL1, UBXN1, UFD1, UHRF1, ULBP1, ULBP2, ULBP3, UNC13B, UNCX, UNK, UPF2, UPK2, UQCC3, UQCR10, USF3, USP1, USP10, USP12, USP39, USP47, USP49, USP5, USP54, UVRAG, UXT, VAPA, VASH2, VAX1, VCP, VDAC3, VDR, VEZT, VMA22, VN1R4, VPS16, VPS25, VPS26B, VPS36, VPS39, VPS54, VSNL1, WASL, WDR12, WDR17, WDR19, WDR46, WDR72, WDR76, WDR87, WFDC3, WHAMM, WHR1, WLS, WNT2B, WNT3, XAB2, XCL1, XCL2, XRCC5, YARS1, YARS2, YDJC, YJEFN3, YKT6, YME1L1, YPEL2, YTHDC1, YTHDC2, YWHAZ, ZBED5, ZBTB10, ZBTB11, ZBTB21, ZBTB5, ZBTB7A, ZBTB8B, ZC3H14, ZC3H18, ZCCHC14, ZCCHC2, ZDHHC14, ZDHHC16, ZFAND4, ZFP3, ZFP91, ZFYVE19, ZIC3, ZIC5, ZMAT5, ZMIZ2, ZNF106, ZNF12, ZNF213, ZNF217, ZNF227, ZNF263, ZNF280B, ZNF296, ZNF300, ZNF335, ZNF37A, ZNF418, ZNF438, ZNF444, ZNF446, ZNF503, ZNF526, ZNF534, ZNF561, ZNF562, ZNF565, ZNF574, ZNF579, ZNF580, ZNF581, ZNF586, ZNF608, ZNF609, ZNF622, ZNF646, ZNF654, ZNF668, ZNF768, ZNF827, ZNF845, ZNHIT2, ZNHIT3, ZNHIT6, ZNRF2, ZSWIM1, ZUP1
